Paper: PMC8514544
Gene lists read by software from the paper's tables and supplementary files (Rummagene). Names were converted to human gene symbols, whatever the organism studied; row order is not kept.

Column: 41598_2021_Article_99598.nxml--Gene
Caption: previously created circadian rhythm gene panel to compare possible effects in the liver (Table **6**)  Circadian rhythm gene panel RT-qPCR results. mRNA levels in the livers of 19 week old prenatally Dex-exposed offspring relative to saline control. Fold changes in gene expression were calculated by relative quantification (ΔΔCt) of RT-qPCR threshold cycles (Ct) as per Livak and Schmittgen28 using mean Ct values of housekeeping genes GAPDH and Rpl32. Data is expressed as mean fold change of Dex relative to the saline group ± SEM (n = 8). Unpaired t-test: Statistical significance between groups is shown by: * p < 0.05CLOCKBMAL1NPAS2PER1PER2PER3CRY1CRY2REV-ERBAMETTL3FBXL3CSNK1DCSNK1E
Genes (12): PER2, BMAL1, METTL3, CRY2, PER1, CRY1, CSNK1E, FBXL3, CLOCK, PER3, CSNK1D, NPAS2
